Paper: PMC12141712
Gene lists read by software from the paper's tables and supplementary files (Rummagene). Names were converted to human gene symbols, whatever the organism studied; row order is not kept.

Column: 18_2025_5758_MOESM2_ESM.docx-5-Gene
Genes (139): ABCA1, ABITRAM, ADAMTS4, AHNAK, ANAPC2, AP3D1, AP5S1, ARAP3, ARHGEF35, ARHGEF5, ARID1B, ARL14EPL, BCL7C, BFAR, C1orf167, CACFD1, CACNG7, CARD10, CDX1, CDYL2, CFAP46, CFP, CLUH, CMTR1, COL5A2, CORO1C, COX10, CPTP, CRTAP, DALRD3, DENND1A, DGKD, DISP2, DNHD1, DOC2B, DOK3, DUOX2, EFHD2, EGR3, EID2, ELAC2, ELOVL4, EP300, FAM234B, FKBP6, FLNC, FOXH1, G3BP1, GLMP, HCRTR2, HCST, HIF3A, HOXC13, HOXD10, HSFX1, HSFX2, IGFALS, IL21R, IL5RA, INHBE, ITPKB, KIFC2, KLHL3, LDHD, LILRA1, LILRB5, LRRC14, LRRC25, MAP3K3, MARK4, MED22, MEGF6, MEGF8, MMS19, MROH6, MSH3, MTCL1, MYO15A, NSD1, NSG2, NUFIP2, NWD1, OLIG2, OLIG3, PADI4, PARP12, PASK, PAX4, PCDH12, PCDH15, PGAP6, PIK3R6, PLA2G5, PLCD1, PLCXD3, PMM1, PMM2, PNMA8C, PPME1, PRELID3A, PRR12, PRRT3, PRSS53, PXDN, PYCR3, RETREG2, RIPOR3, RNF213, RNH1, SAMD11, SBF1, SBK1, SCNN1D, SEMA3G, SEMA6B, SETD5, SHC1, SLC28A3, SMPD1, SPNS1, SRD5A2, SVOP, SYK, TAC4, TDRP, TIFA, TMC4, TMEM132E, TMEM255B, TOR1B, TRIOBP, TSEN34, UBE3A, WDPCP, ZFHX2, ZKSCAN1, ZNF207, ZNF740, ZNF836
